Paper: PMC12274942
Source: Rummagene, which extracts columns of genes from supplementary tables. Genes are given as human symbols even where the study used another organism, and not in the table's order.

Column: main.nxml-Table_5-Gene_name
Genes (18): ARNT, ATF3, CRX, FOXF1, FOXO1, HOXD9, MAFG, MITF, NKX2-1, NKX2-5, SOX2, SP1, SPZ1, STAT4, STAT6, VDR, YY1, ZIC2
